Paper: PMC7476916
Gene lists read by software from the paper's tables and supplementary files (Rummagene). Names were converted to human gene symbols, whatever the organism studied; row order is not kept.

Column: 125_2020_Article_5229.nxml--Locus
Caption: (ESM Figs 1, 2, **3**)  GWAS: border-line genome-wide significant signals associated with autoantibody-positive diabetes cases (p < 5 × 10−6)HLA-DQB1HLA-DRB1BTNL2CCSER1HLA-DRAGINS3SGOL1
Genes (7): BTNL2, CCSER1, GINS3, HLA-DQB1, HLA-DRA, HLA-DRB1, SGO1
